Gene lists read by software from the paper's tables and supplementary files (Rummagene). Names were converted to human gene symbols, whatever the organism studied; row order is not kept.

Genes (522): ABCC2 ACTN4 ADCY1 ADRB3 AGAP2 AKAP8L ALK ANAPC4 ANAPC5 ANAPC7 AP2B1 APPL1 AQR ARAP2 ARFGAP3 ARFGEF1 ARHGEF1 ARHGEF6 ARPC3 ARPC5 ASAP1 ATM ATP1B4 ATP6V1B2 ATP6V1C1 ATXN3 AXIN2 BAK1 BIRC6 BIRC7 BMF BMP4 BMP7 BMS1 BRAF BRCA1 BTC BTRC BUB3 CAB39 CACNA1C CACNG4 CALML5 CALY CAMK1 CAMK2B CAMK2G CANX CAT CAV3 CCDC6 CCND2 CCNH CDC14B CDC23 CDC40 CDC7 CDK1 CERS2 CHD8 CHEK2 CHMP2A CHMP2B CHMP4B CHMP5 CHMP7 CHRNA6 CKAP4 CLP1 CLTC CLTCL1 CNGA3 CNGB1 CNGB3 CNOT1 CNOT6 CNOT6L CNOT8 CPEB1 CPLX2 CREBBP CRHR2 CRKL CRTC2 CSH2 CSNK1A1L CSNK1D CSNK1E CSNK2A1 CSNK2A2 CTNNA1 CTNNA2 CTNNB1 CUL1 CUL2 CUL3 CUL4A CUL7 CXCR1 CYFIP1 CYFIP2 DAAM2 DAZAP1 DCP2 DDX6 DHX15 DHX36 DIS3L DNAJA3 DNM3 DROSHA E2F3 EDC4 EDEM1 EEA1 EGLN1 EIF2AK2 EIF2B1 EIF2B5 EIF2S2 EIF3G EIF4B EIF4G3 ELAC2 ELAVL1 EML4 ENO2 EPS15L1 ERO1A ERO1B EXOSC10 EXOSC6 EXOSC8 FBXW8 FCF1 FFAR2 FGFR2 FLOT2 FLT3 FMR1 FNTA FOLR1 FRAT1 FRMD1 FRMD6 FSHB FZD9 G6PC3 GAB1 GABARAPL2 GABRA1 GABRB1 GABRB3 GANAB GDF5 GGPS1 GIPR GIT2 GLS GNAI1 GNAI3 GNAQ GNAT1 GNB4 GNG3 GNL2 GPR50 GRB2 GRIA3 GRID1 GRIK3 GRIN2C GRIN3B GRM1 GRM2 GRM4 GRM6 GSK3B GSPT1 GTF2H1 GTPBP4 GUCY2D HADHA HBS1L HCAR1 HCRTR2 HDAC8 HEATR1 HERC1 HERC4 HMGCR HPSE2 HSPA9 HUWE1 ID2 IDI2 IGF1R IGF2BP1 INSRR IQGAP1 IQGAP2 ITCH ITGA9 ITGAV ITPR2 KAT2A KCNJ9 KCNN2 KIF23 KIF5B KIF5C KIT KMT2A KMT2C KMT2E KMT5A KRAS LAMC1 LHCGR LMAN1 LSG1 MAD1L1 MAN1C1 MAP2K5 MAP3K2 MAP3K4 MAPK3 MARCHF6 MAX MC5R MCHR1 MDM2 MDN1 MED1 MED12 MED13 MED13L MED4 MSH2 MSH3 MTNR1A NAPA NCEH1 NCK1 NCK2 NCOA1 NCOA2 NCOA4 NFATC2 NGLY1 NMUR2 NRAS NTSR2 NUP133 NUP153 NUP155 NUP205 NUP37 NUP85 NUS1 OPRD1 OPRK1 OPRM1 OR10Q1 OR10S1 OR11H12 OR13F1 OR14C36 OR1G1 OR1J2 OR1K1 OR2AG1 OR2AP1 OR2F1 OR2H1 OR2H2 OR2J2 OR2M5 OR2T1 OR2T11 OR2T3 OR2T5 OR4A5 OR4C13 OR4Q3 OR51A2 OR51A4 OR51E2 OR51G1 OR51S1 OR51V1 OR52A1 OR52D1 OR52L1 OR56A1 OR5D14 OR5D16 OR5P3 OR6C2 OR6M1 OR6S1 OR6T1 OR7A10 PAK1 PAN3 PAPOLG PCYOX1 PDCD6IP PDE4A PDE4D PDGFA PDIA6 PDPK1 PHKB PHKG2 PIAS1 PIK3CA PIK3R1 PIP4K2A PIP4K2B PLCB3 PLCG2 PLD2 PNPT1 POLR1H POLR2A POLR2B POLR2I POLR2J POLR2J3 POLR3E POLR3K POM121 POM121C PPP1CA PPP1CC PPP2R2B PPP2R5A PPP2R5C PPP2R5E PRDM4 PRICKLE2 PRKAA1 PRKACA PRKCSH PRMT5 PRPF31 PRPF38A PRPF4 PSD2 PSEN1 PSMC5 PSMC6 PSMD11 PSMD3 PSMD7 PYGL RAB11B RAB11FIP2 RAB11FIP5 RAB14 RAB7A RABEP1 RAF1 RASA2 RASSF5 RB1 RBL2 RBM17 RBM8A RBMX RCAN1 REC8 RHO RICTOR RNMT ROCK1 ROCK2 RPN1 RPN2 RPP14 RPP30 RPS6KA3 RPS6KB1 RUFY1 RXFP4 RXRB RYR1 RYR3 S1PR4 SAE1 SEC24B SEC24C SEC61A2 SEL1L SENP2 SETD2 SETMAR SF3B4 SFN SFRP1 SFRP2 SFRP4 SGMS1 SGPP1 SH3GLB1 SHC1 SIAH1 SIN3A SKIC3 SKP2 SLC10A2 SLC18A3 SLC22A8 SLC51A SLC5A1 SLK SLU7 SMAP1 SMG5 SNF8 SNRNP70 SNRPA1 SNU13 SNW1 SNX12 SNX3 SOS2 SPCS1 SPCS3 SPTLC1 SRP54 SRP72 SRPRA SRSF1 SRSF10 SRSF6 SRSF8 SSH2 SSR1 SSTR1 SSU72 ST14 STAG1 STAM2 STAT3 STRAP STT3B STX1B SULT2A1 SYF2 TACC3 TACR2 TBC1D1 TBC1D4 TBL1XR1 TCERG1 TENT4A TFDP1 TFDP2 TFG TGFA TGFBR1 THOC2 THOC5 THOC7 TNR TRHR TRIM37 TRIP12 TRNT1 TUBB2A TUSC3 TYRP1 UBA3 UBE2D4 UBE2E2 UBE2G1 UBE2J1 UBE2L6 UBE2N UBE2Q1 UBE2Q2 UBE2R2 UBE2Z UBE3A UBE4A UBQLN3 UBR4 UBR5 UGGT1 UNC13A UPF3A UPF3B USP39 UTP14A VAMP2 VAV3 VIM VPS26A VPS29 VPS36 VPS45 VPS4B WASHC2C WASHC4 WDR75 WDR82 WIF1 WNT11 WNT6 WNT8B WTIP WWP1 XPOT XRN1 XRN2 YWHAZ ZCCHC7 ZFYVE27 ZMAT2 ZMPSTE24
Column: mmc2.xlsx-HuFL_HSC_FAvsN-KEGG-Unnamed_3
Caption: in transcription process, cell cycle, covalent chromatin modification, and DNA repair (Figure 6A and **Table S1**)  Table S1. GO Processes for Up- and Downregulated Genes in Mouse Fancg-/- and Human FA FL HSCsRelated to Figure 6 and the transcriptome analysis section in the results, reports all the GO processes and genes associated (DAVID, KEGG, and reactome analysis) in genes in Fancg−/− E12.5 and E14.5 FL and human FA FL HSCs

Genes (550): ACKR1 ACTN4 ADAM10 ADAM17 ADCY1 ADRB3 AGO2 AKAP9 ANAPC15 ANAPC4 ANAPC5 ANAPC7 ANGPT4 ANKRD28 AP1G1 AP1S1 AP2B1 AP3B1 AQR ARCN1 AREL1 ARFGAP3 ARIH1 ARPP19 ASB13 ASB18 ATM AVP BDP1 BLMH BRAF BRCA1 BRPF1 BTBD1 BTRC BUB3 C2CD5 CAMK2B CAMK2G CANX CARM1 CASR CBLL2 CBX8 CCND2 CCNH CCNT1 CCP110 CCR2 CCR7 CD2AP CD300LB CDC23 CDC40 CDC73 CDH4 CDK1 CDK19 CENPC CEP135 CEP162 CEP192 CEP290 CEP41 CEP63 CEP76 CEP78 CEP89 CEP97 CHD9 CHMP2A CHMP2B CHMP4B CHMP5 CHMP7 CHTOP CLINT1 CLP1 CLTC COG1 COL11A1 COL11A2 COL4A4 COPA COPB2 CRCP CREBBP CRHR2 CRKL CSNK1D CSNK1E CSNK2A1 CSNK2A2 CTNNA1 CTNNA2 CTNNB1 CTSS CUL1 CUL2 CUL3 CUL4A CUL7 CWC22 CXCL5 CXCR1 CXCR5 DCTN3 DCTN5 DCTN6 DEFB113 DEFB118 DEFB124 DEFB134 DEFB135 DEFB4A DEFB4B DHX15 DNAJC7 DNM3 DSN1 DYNC1H1 E2F3 EIF2AK2 EIF4G3 ELAC2 ELAVL1 ELL ELP2 ENSA ERLIN2 ERO1A ERO1B ESCO1 EXOC6 FBXL12 FBXL4 FBXO30 FBXO9 FBXW8 FDFT1 FFAR1 FFAR2 FFAR4 FOLR1 FRAT1 FSHB FYTTD1 GAB1 GABPA GAL GAST GCFC2 GGPS1 GHRH GIPR GNAT1 GNG3 GOLGB1 GOSR1 GPBAR1 GPR45 GRAP2 GRB2 GRB7 GRM1 GRM2 GRM4 GRM6 GSK3B GTF2H1 GTF3C1 GTF3C2 GTF3C3 GTF3C4 HAT1 HAUS1 HAUS2 HCAR1 HCRTR2 HDAC8 HECTD1 HERC1 HERC4 HIPK2 HLA-DQA1 HLA-DQB1 HLA-DRB5 HMGCR HMGN1 HNRNPH1 HSD17B10 HSPA4 HSPA9 HUWE1 IFNL2 IFNL3 IGF1R IGF2BP1 IL13 IL31 IL32 IL36A IL36G IL37 IL38 IL9 INPP5E IQGAP1 ITCH ITGA9 ITGAV JADE3 KANSL1 KANSL2 KAT2A KAT6B KAT7 KAT8 KCNA5 KCNB2 KCNC1 KCNF1 KCNH1 KCNH7 KCNJ11 KCNQ4 KCNS3 KIF20A KIF23 KIF2A KIF5B KIF5C KIFAP3 KIR2DS4 KIRREL2 KLC3 KPNA1 KRAS LAMA1 LEO1 LHCGR LIG3 LMAN1 LNPEP LRRFIP1 LTN1 MAD1L1 MAML3 MAMLD1 MAPK3 MAPRE1 MARK3 MASTL MC5R MCHR1 MEAF6 MED1 MED10 MED12 MED13 MED13L MED4 MEF2D METTL14 METTL3 MIS12 MSL1 MTNR1A MYF6 MYOD1 NAPA NAPG NCK1 NCK2 NCOA1 NCOA2 NCSTN NEK9 NEURL1B NIPBL NMUR2 NPS NPSR1 NRAS NSL1 NSMCE4A NTN3 NTSR2 NUP133 NUP153 NUP155 NUP205 NUP37 NUP85 ODF2 OGT OPN1LW OPN1MW2 OPN5 OPRD1 OPRK1 OPRM1 OR10Q1 OR10S1 OR13F1 OR14C36 OR1G1 OR1J2 OR1K1 OR2AG1 OR2AP1 OR2F1 OR2H1 OR2H2 OR2J2 OR2M5 OR2T1 OR2T11 OR2T3 OR2T5 OR4A5 OR4C13 OR4Q3 OR51A2 OR51A4 OR51E2 OR51G1 OR51S1 OR51V1 OR52A1 OR52D1 OR52L1 OR56A1 OR5D14 OR5D16 OR5P3 OR6C2 OR6M1 OR6S1 OR6T1 OR7A10 OSBPL1A OXGR1 PAK1 PCM1 PCSK2 PDCD6IP PDE4A PDE4D PDGFA PDPK1 PDS5A PDS5B PHF20 PI4KA PIAS1 PIK3C2G PIK3C3 PIK3CA PIK3R1 PJA2 PLCG2 PLIN1 PNOC POLD1 POLR2A POLR2B POLR2I POLR2J POLR3E POLR3K POLRMT POM121 POM121C PPM1B PPP1CA PPP1CC PPP2R5A PPP2R5C PPP2R5E PPP6C PPP6R3 PPWD1 PRKACA PROK1 PRORP PRPF31 PRPF38A PRPF4 PRTN3 PSMC5 PSMC6 PSMD11 PSMD13 PSMD3 PSMD7 PSMD9 PSME3 PSME4 PTH2 PUM1 RAB14 RAB7A RAF1 RALGAPB RASA2 RB1 RBBP6 RBL2 RBM17 RBM8A RBMX RDH12 RDH8 RGR RGS4 RGS6 RHO RLIM RNF111 RNF115 RNF168 RNF19A RNF25 RNMT RPE65 RPP14 RPP30 RTF1 RTRAF RXFP4 RYR1 RYR3 SAP130 SCFD1 SDCCAG8 SDR9C7 SEC24B SEC24C SERPINA1 SF1 SF3B4 SGF29 SHC1 SIAH1 SIGLEC16 SIN3A SKP2 SLC22A2 SLC22A8 SLC30A6 SLC30A7 SLC6A18 SLC6A19 SLC6A2 SLC6A20 SLC6A5 SLN SLU7 SMC5 SMC6 SNAP23 SNF8 SNRNP70 SNRPA1 SNU13 SNW1 SPAG9 SPDL1 SPTBN1 SRRM2 SRRT SRSF1 SRSF10 SRSF11 SRSF6 SSTR1 STAG1 STAM2 STAT3 STXBP3 SUPT20H SYF2 TACR2 TAF5L TAOK1 TAS2R38 TBC1D1 TBC1D4 TBL1XR1 TCF12 TDG TFDP1 TFDP2 TFG TGFA THOC2 THOC5 THOC7 TNRC6A TNRC6B TPP2 TRAPPC10 TRAPPC6B TRDN TREM1 TREM2 TRHR TRIM37 TRIP12 TRNT1 TSEN2 TSEN54 TSLIG3B TUBB2A TUBGCP3 UBA3 UBA5 UBE2D4 UBE2E2 UBE2G1 UBE2J1 UBE2L6 UBE2N UBE2Q1 UBE2Q2 UBE2R2 UBE2Z UBE3A UBE4A UBR2 UBR4 UFL1 UPF3B USO1 USP39 VAMP2 VAMP7 VAV3 VPS36 VPS4B WAPL WBP4 WWP1 XPOT YEATS2 YWHAZ ZCRB1 ZW10 ZZZ3
Column: mmc2.xlsx-HuFL_HSC_FAvsN-REACTOME-Unnamed_3

Paper: PMC6234961
